Paper: PMC4319178
Gene lists read by software from the paper's tables and supplementary files (Rummagene). Names were converted to human gene symbols, whatever the organism studied; row order is not kept.

Column: srep08293-s1.doc-2-Target
Caption: Supplementary InformationSupplement
Genes (20): ARHGAP21, ARRDC3, BIRC3, CCNA1, CCNB1, CCND1, CCNE1, CCNE2, GANAB, GAS1, GLO1, MCL1, MMP9, OGFR, OIP5, PPP1R3C, SEMA3A, TPM4, TSC22D1, UHMK1
